Paper: PMC2529311
Source: Rummagene, which extracts columns of genes from supplementary tables. Genes are given as human symbols even where the study used another organism, and not in the table's order.

Column: 1756-0500-1-31.nxml--Gene_name
Caption: and selected as reference gene. Specific PCR conditions and primers are described in Table **2**  Gene-specific primers and PCR conditions for relative quantification in the Light Cycler systemTLR2CCL4IL1BSLA-DQACASP1RPL19
Genes (5): IL1B, RPL19, CCL4, CASP1, TLR2
